Source: Rummagene, which extracts columns of genes from supplementary tables. Genes are given as human symbols even where the study used another organism, and not in the table's order.

Genes (10): DNM1L, GAPDH, LRRK2, MFF, MFN2, PINK1, PRKN, SNCA, TUBB3, UHRF2
Column: 12035_2016_303_MOESM4_ESM.docx-0-Symbol
Caption: described previously [15] for quantitative RT-PCR. Primer sequences [14] are provided in Supplementary Table **S1**  (DOCX 22 kb)

Paper: PMC5808058
